Gene lists read by software from the paper's tables and supplementary files (Rummagene). Names were converted to human gene symbols, whatever the organism studied; row order is not kept.

Genes (7): CCL2, IL6, CD4, CD8A, IL10, PTPRC, IL15
Column: 12024_2021_Article_414.nxml--Antibody
Caption: immunohistochemical reaction generated by antibodies against TNF-α, IL-1β, IL-15, IL-6, MCP-1, CD8, CD20, and CD**4**  Semi-quantitative evaluation and statistical analysis of the immunohistochemical findings and gradation of the immunohistochemical reaction in the lung samples.1IL-1βIL-6IL-10IL-15TNF-αMCP-1CD4CD8CD20CD45Fibrinogen

Paper: PMC8406387
